Gene lists read by software from the paper's tables and supplementary files (Rummagene). Names were converted to human gene symbols, whatever the organism studied; row order is not kept.

Genes (33): ACVR1B, ACVR2A, AKT1, APC, ATM, AXIN1, BRAF, CDH1, CDKN2A, CHD4, CTNNB1, DCC, ERBB2, ERBB3, FBXW7, FGFR1, IDH1, KRAS, MAP2K1, MLH1, MYC, NRAS, PIK3CA, PTEN, RB1, RNF43, SALL4, SMAD2, SMAD3, SMAD4, SOX9, TGFBR2, TP53
Column: 41598_2022_14408_MOESM1_ESM.xlsx-Supplement_Table_1-Supplement_Table_1_Genes_from_panel_where_adequate_information_to_classify_as_oncogene_or_suppressor
Caption: panel of 205 genes that were primarily selected from whole exome sequencing analysis of **1**  Supplementary Information 1

Genes (34): ACVR1B, ACVR2A, AMER1, APC, ARID1A, AXIN1, AXIN2, BMPR1A, BMPR2, CTNNB1, FBXW7, GDF5, IGF2, IGF2R, MLH1, MLH3, MSH2, MSH6, PIK3CA, PIK3R1, PMS2, POLD1, POLE, PTEN, RNF43, SMAD2, SMAD3, SMAD4, SOX9, TCF7, TCF7L2, TGFBR1, TGFBR2, ZNRF3
Column: 41598_2022_14408_MOESM1_ESM.xlsx-Supplement_Table_2-Supplement_Table_2_List_of_Genes_and_Pathways_for_the_GRS_analysis
Caption: panel of 205 genes that were primarily selected from whole exome sequencing analysis of **1**  Supplementary Information 1

Genes (62): ACVR2A, ALK, AMER1, APC, ARID1A, ASXL1, ATM, AXIN2, B2M, BCL9, BCL9L, BCOR, BIRC6, BMPR2, BRAF, CHD4, CTNNB1, CUX1, DAPK1, DCHS1, DISP3, DYNC1H1, EP300, EP400, ERBB3, FAT1, FBLN2, FBXW7, GNAS, KIF1A, KMT2B, KMT2C, KMT2D, KRAS, LIMCH1, MUC4, MXRA5, MYH9, PCDH10, PCDHA3, PIK3CA, POLD1, POLE, PTEN, RNF43, RYR1, SALL4, SCN5A, SETD2, SMAD4, SMARCA4, SOX9, SYNE1, TAF1L, TCF7L2, TET3, TP53, USP9X, UTP20, ZFHX3, ZFP36L2, ZNRF3
Column: 41598_2022_14408_MOESM1_ESM.xlsx-Supplement_Table_4-Supplement_Table_4_Genes_with_over_5_non-silent_mutations_in_either_Non_Hypermutated_or_Combined_samples_and_report_frequency_in_group
Caption: panel of 205 genes that were primarily selected from whole exome sequencing analysis of **1**  Supplementary Information 1

Genes (202): ABCA8, ACVR1B, ACVR2A, AKT1, ALK, AMER1, APC, ARID1A, ARID1B, ARID2, ARID3A, ASXL1, ATG2A, ATM, ATXN1, AXIN1, AXIN2, B2M, BCL9, BCL9L, BCLAF1, BCOR, BIRC6, BMPR1A, BMPR2, BRAF, CACNG3, CASP8, CCDC13, CCDC40, CD274, CD58, CDC27, CDH1, CDK12, CDKN1B, CDKN2A, CHD4, CSNK2A1, CTCF, CTNNB1, CTNND1, CUX1, DAPK1, DCAF4L1, DCC, DCHS1, DCPH1, DISP3, DNMT1, DPYD, DUSP16, DYNC1H1, ELF3, ELMO1, ENAM, EP300, EP400, EPCAM, ERBB2, ERBB3, ERBIN, ERCC3, ESR1, FAM171B, FAN1, FAT1, FBLN2, FBXW7, FETUB, FGFR1, GDF5, GNAS, GPC5, GREM1, HCN1, HGF, IDH1, IDH2, IGF2, IWS1, KDM6A, KIF1A, KLF5, KLHL11, KLHL5, KMT2B, KMT2C, KMT2D, KRAS, LIMCH1, LMO7, LRRN3, MAML2, MAP2K1, MAP2K4, MAP2K7, MAP3K21, MAST2, MLH1, MLH3, MLLT3, MSH2, MSH6, MTUS2, MUC4, MUTYH, MXRA5, MYC, MYH9, N4BP2L1, NCAPD3, NCF4, NFE2L3, NLGN4X, NRAS, NRG1, NSD2, NSD3, NTHL1, OSBPL6, PAX3, PAX5, PBRM1, PCBP1, PCDH10, PCDHA3, PCDHGA7, PCDHGA9, PCDHGB1, PDCD1LG2, PIK3CA, PIK3R1, PMS2, POLD1, POLE, POU2AF2, POU2AF3, PPP2R1A, PRKCI, PTEN, RB1, RBM10, RECQL5, RGMB, RGPD5, RGS12, RNF43, RYR1, S1PR4, SALL4, SCG5, SCN5A, SETD2, SIN3A, SLC12A5, SMAD2, SMAD3, SMAD4, SMARCA4, SMG1, SOS1, SOX9, SPZ1, STK11, SYNE1, SYT3, TAF1L, TAF3, TBX3, TCF7, TCF7L2, TCHH, TET1, TET2, TET3, TEX14, TGFBR1, TGFBR2, TGIF1, TNRC6B, TP53, TPR, TRIP4, TSHZ2, TYRO3, URI1, USP9X, UTP20, XPC, XPO6, ZBTB7A, ZFHX3, ZFP36L2, ZHX2, ZNF217, ZNF493, ZNF521, ZNF678, ZNF681, ZNF99, ZNRF3
Column: 41598_2022_14408_MOESM1_ESM.xlsx-Supplement_Table_5-Supplement_Table_5_Comparison_of_mutational_both_any_and_non-silent_between_our_dataset_and_TCGA
Caption: panel of 205 genes that were primarily selected from whole exome sequencing analysis of **1**  Supplementary Information 1

Paper: PMC9205954
